Paper: PMC11754329
Source: Rummagene, which extracts columns of genes from supplementary tables. Genes are given as human symbols even where the study used another organism, and not in the table's order.

Column: 439_2024_Article_2721.nxml-Table_4-Unnamed_10
Genes (14): ANTXR2, DDIT4, GPD2, HAPLN4, KIF3A, MAU2, MPPED2, NCAN, RALY, RNLS, SUGP1, TGFBR1, TRAF1, ZSCAN9

Column: 439_2024_2721_MOESM1_ESM.xlsx-Supplementary_Table_1_2-Unnamed_3
Genes (39): AKAP6, BIN3, CACNA1D, CBL, CHD7, DLG2, FAM111A, GATAD2A, GRM6, JAG1, KRAS, L3MBTL3, LRIT1, LRIT2, LRP2, MAF, MED1, NCOA2, NRIP1, PBX1, PRDM5, RASGEF1B, SKIL, SLITRK6, ST8SIA1, TBC1D24, TCF4, TCF7L2, TGFBR1, THRB, TMEM184B, TRAPPC11, UBE3A, UBE3B, USP9X, VCAN, ZBTB38, ZEB2, ZIC2

Column: 439_2024_2721_MOESM1_ESM.xlsx-Supplementary_Table_1_2-Unnamed_7
Genes (171): ADAMTS17, ADAMTS2, ADAMTSL1, ADAMTSL4, AKAP6, AMOTL2, APH1B, ARID2, ARL14EP, ARL6, ASXL1, ATP6V0A2, B3GALNT2, BBS1, BBS5, BICC1, BIN3, BMP2K, BMP3, CA8, CACNA1D, CANT1, CBL, CBS, CCZ1B, CD34, CD55, CHD7, CHMP1A, CLDN16, CNGB3, COL18A1, COL4A3, COL5A1, COL6A1, COL9A1, COL9A2, COX7B, DAG1, DLG2, DNAJB12, EDN2, EFEMP1, EFHD1, ELOVL4, ERBB3, EXOSC2, FAM111A, FBN1, FKRP, FKTN, FLT1, FRMPD2, FSHB, GATAD2A, GNB3, GRIA4, GRIK1, GRIN2B, GRM3, GRM6, GZF1, H2AC11, HIVEP3, ISX, JAG1, KCNJ2, KCNJ5, KCTD15, KIRREL1, KRAS, L3MBTL3, LAMC1, LAMP2, LRIT1, LRIT2, LRIT3, LRP2, LRP2BP, LRPAP1, LSM2, LSM5, MAF, MAP2K1, MBD5, MED1, METAP1D, METTL15, MYO1D, MYO5B, MYOC, NCOA2, NDUFB11, NIPBL, NONO, NPAS3, NRAS, NRIP1, NTM, PACS1, PBX1, PCBP3, PDE11A, PDE3A, PIK3R1, PLD5, POLR3A, POMGNT1, POMT2, POU6F2, PRDM5, PTEN, RALY, RASGEF1B, RASGRF1, RCBTB1, RD3L, RGR, RIT1, RNLS, RORB, RP2, RPGR, RPP14, SDCCAG8, SEMA3D, SHISA6, SIX6, SKIDA1, SKIL, SKOR1, SLC14A2, SLITRK6, SMS, SNTB1, SOS1, SOX5, SSR1, ST18, ST8SIA1, TBC1D24, TCF4, TCF7L2, TEAD1, TGFBR1, TGFBR2, THRB, TIAM1, TIMM8A, TMEM18, TMEM184B, TMEM67, TMEM98, TOX3, TOX4, TRAF1, TRAPPC11, TRIM32, TTC8, UBE3A, UBE3B, USP25, USP9X, VCAN, VPS13B, WAC, ZBTB38, ZEB2, ZIC2, ZMAT4, ZNF366

Column: 439_2024_2721_MOESM1_ESM.xlsx-Supplementary_Table_1_3-Unnamed_3
Genes (28): AKAP6, BIN3, CACNA1D, CHD7, DLG2, FAM111A, GRM6, JAG1, KRAS, L3MBTL3, LRIT1, LRP2, MAF, MED1, NCOA2, NRIP1, PRDM5, SKIL, ST8SIA1, TBC1D24, TCF4, TCF7L2, TRAPPC11, UBE3A, VCAN, ZBTB38, ZEB2, ZIC2

Column: 439_2024_2721_MOESM1_ESM.xlsx-Supplementary_Table_2_2-Unnamed_10
Genes (35): ALPP, ANTXR2, APH1B, BMP2, BMP3, CDHR1, CHRND, CILP2, CPSF2, DDIT4, EFEMP1, FLT1, GNGT2, GPD2, HAPLN4, KIF3A, LRIT2, MAU2, MMP24, MPPED2, NCAN, RALY, RGR, RNLS, SCAF11, SLC25A12, SUGP1, TGFBR1, TM6SF2, TMTC4, TRAF1, ZKSCAN3, ZSCAN12, ZSCAN23, ZSCAN9

Column: 439_2024_2721_MOESM1_ESM.xlsx-Supplementary_Table_2_3-Unnamed_10
Genes (18): APH1B, BMP3, CDHR1, CHRNG, CTNNB1, FLT1, FXN, GPD2, HAPLN4, LRIT2, MICU1, POLR2A, RGR, SEPTIN4, SH3YL1, TSPAN10, ZKSCAN3, ZSCAN31
